Paper: PMC5787489
Source: Rummagene, which extracts columns of genes from supplementary tables. Genes are given as human symbols even where the study used another organism, and not in the table's order.

Column: oncotarget-09-553-s002.docx-0-Gene_Symbol
Caption: genes with 1.5-fold changes after paclitaxel treatment in HCC38 and MDA-MB436 cells (Figure 1A, **Supplementary Table 1**)
Genes (43): ARID2 BOLA2 BORA BRD8 CBX3 CCNB1 CD276 CENPF CEP135 CHD2 CNTRL CSNK1A1 CTNNB1 EBLN2 EIF3B EIF3M EIF4A1 FLCN GPATCH2L IREB2 KANSL1 KIF23 LRCH3 MACROH2A1 MAP4K4 MED13L METTL3 MTCL2 NDE1 NUMB OGA PCNX1 PIF1 PSRC1 PTK2 PTPRF SFXN3 TIPE1 TRIO TSC22D4 USP34 ZNF207 ZNF638
